Source: Rummagene, which extracts columns of genes from supplementary tables. Genes are given as human symbols even where the study used another organism, and not in the table's order.

Genes (8): HLA-DPA1, ROPN1B, HLA-DRB5, VAX1, HLA-DRB1, OTX2, HLA-DQA1, HOOK2
Column: v1.xml-Table_2_--Neighboring_gene

Paper: PMC7416578
